Paper: PMC4166481
Source: Rummagene, which extracts columns of genes from supplementary tables. Genes are given as human symbols even where the study used another organism, and not in the table's order.

Column: v1.xml-Table_I-Unnamed_1
Genes (10): CCND1, CCNE1, CDC7, CDCA5, CDK4, CDKN1A, CDKN1B, CDKN2C, CDKN3, SKP2
